Paper: PMC13394764
Source: Rummagene, which extracts columns of genes from supplementary tables. Genes are given as human symbols even where the study used another organism, and not in the table's order.

Column: v1.xml-Table_4-Nodes; v2.xml-Table_4-Nodes
Genes (8): CDK9, MED1, HNRNPU, DDX3X, PIK3R3, PTEN, NUP153, HNRNPC
